Paper: PMC9293776
Gene lists read by software from the paper's tables and supplementary files (Rummagene). Names were converted to human gene symbols, whatever the organism studied; row order is not kept.

Column: main.nxml--Tissue_Type
Caption: **Table 1**  Median months (for overall and progression-free survival) from survival analysis performed using cBioPortal on patient-derived clinical data from TCGA PanCancer Atlas datasetACTN4MYH9PLEC42.51b,cTLN1VCLACTN1LMNAFLNB14.43a,dLMNB2ACTN3FLNCKRT18ACTG1GSN7.59a,cFLNA
Genes (15): LMNB2 FLNA ACTN4 VCL LMNA FLNB ACTN3 TLN1 GSN ACTN1 ACTG1 FLNC KRT18 MYH9 PLEC
